Gene lists read by software from the paper's tables and supplementary files (Rummagene). Names were converted to human gene symbols, whatever the organism studied; row order is not kept.

Genes (331): TIMM10B, PHF3, SMPDL3B, SLC6A4, ZBTB49, PKNOX2, GSN, TMEM63A, ARHGAP11A, CKB, DRD2, POMC, CCT3, ARIH1, PTPRD, CAT, OR51L1, SAMHD1, UQCRFS1, SMARCA5, KCNIP1, ARF4, RHOA, GABRG3, SPP1, SMPDL3A, CHRM2, CCR1, ALDH1A1, AMPH, PSMB2, PMP22, SLC30A5, CHRNA3, ARL4D, EDIL3, XRCC5, ADH6, MAX, STXBP2, COPB2, ZSCAN32, NR4A2, NCAM1, ABCA1, CAPN3, CHRNA5, CSMD1, VCP, ACTG1, FH, LIMS1, NKAIN2, PLP1, ALDH2, TGFB1, AUTS2, RPE, PARP4, VAMP3, AADAC, CREM, MOG, BBX, LPIN1, TF, PTP4A1, MYT1L, TULP1, GRIN2B, EEF1G, ATP5F1A, PEBP1, TAS2R38, NALCN, ITPKA, NPY2R, FN1, TIMP1, DKK2, GRIA1, SGO1, OMG, SPOCK1, ARID5A, GAD1, SNCA, GPM6B, RPS6KA5, PLA2G1B, TUBGCP2, IMPA2, DLG2, APOA1, GRIK3, SLC5A11, CRMP1, HTR1A, ARL2, ENO1, ETNPPL, NPAS3, PRKCA, HSP90B1, ALDOC, PGM2L1, ART3, CEBPG, LRRN1, NPY5R, TMED10, SEMA5A, TTC12, NTRK2, RHOB, CTNNA3, ASPA, CRYAA, ALDH1B1, ENO3, ADH4, TXN, PATJ, GRIN2C, ITGAV, MCM5, C4BPB, SEMA3E, PRDX6, IL10RA, CANX, UQCRC2, UROD, KCNJ6, CLDN11, ANKRD7, LGR5, PIEZO2, CHRNB2, ST18, LPXN, BDNF, IKZF1, RGS8, TIPARP, HIP1, ARF1, FZD9, GRIN1, NPY1R, PDYN, IGF1, NPY, ATXN1, ADH1A, MAOA, SRSF10, MGST1, CDKL5, GFAP, GABRA1, ACACB, MAPT, PKN1, APOD, THSD7B, RPS29, SOX9, GABRG1, WASF1, CALM2, HLA-DRB4, NRXN3, SLC12A2, DTWD2, MDK, NDUFA1, PML, GABRA2, ANP32E, HLA-DRA, MOBP, PDIA3, CACNG1, PURA, NRDC, RAB11B, ENPP2, DSCAML1, PDHB, CTNND2, MPDZ, KCNE3, ABCA8, HMOX1, FGFR2, NKAIN1, ANKK1, ACO1, TMX1, LTF, POLD2, BNIP3, TIMP3, IPO11, HSPA9, CNP, ARL15, TIMP2, CLCN4, TACR3, SESN2, OPRD1, GABBR1, EDNRB, SYT1, SCD, UBP1, ACOT12, CD33, GRM8, KCNJ10, IKBKB, NFKB1, WIF1, PLCL1, ANLN, GATA4, KCNB2, SERTAD3, ITGA2, TKT, CDHR2, SI, MUS81, IGF1R, MAG, ADO, EVI2A, IGF2R, OPRM1, PARK7, RAB1A, AQP4, RAB3A, GKN1, SDC2, GRIA4, LAMP1, GLDN, SHC3, DDC, ADH1C, PPAN, SLC1A3, FSIP2, GOSR1, TPI1, RTN1, TSPAN7, RANBP3L, GABRG2, GJB6, CXCL12, ZNF24, THRB, GABRB1, UGT8, CRYAB, UPP1, IFRD1, NDST4, GLUD1, ULK2, ADH5, DPYSL2, CSMD2, HTR3B, KIAA0040, HMGCR, HTR1B, SYN2, SPARC, HLA-DRB1, KDM4C, RASGRP3, AGT, GOT1, LDHB, CA2, NSMAF, HTR3A, ANKS1A, CYP2E1, LRP2, PIPOX, APP, EFNA5, SOCS1, ZBTB11, KLK6, SMPD2, ETFA, ARHGAP28, ATP6V1B2, TMEM108, GRB2, RPL22, LAMP2, QDPR, NDUFA11, USH2A, ALK, PIBF1, CDH13, HTR7, PEA15, RTN4, CPE, ADH1B, SDHAF3, PARP1, ACTN4, UTP20, MBP, SERINC2, CDC14A, TAS2R16, COMT, LMO1, CAST
Column: v1.xml-Table_1-Gene_symbol

Paper: PMC6675570
